Paper: PMC8459317
Source: Rummagene, which extracts columns of genes from supplementary tables. Genes are given as human symbols even where the study used another organism, and not in the table's order.

Column: main.nxml--Nearest_gene
Caption: 3 different lines of evidence in support of their role as an effector gene (**Tables 3**)  Amassing evidence to identify effector genesSMAD3GDF5VDRMAP2K1TGFB1CYP19A1APOEKCNJ6NR3C1CLIC5RUNX2HCRTR2CHRM2NOS3TLR4
Genes (81): MAML2, RNF144B, MAP2K6, TGFA, POLD3, DGKI, CUX1, TMEM18, SMG6, TSKU, SOX5, ITIH1, NOG, COLGALT2, TCP11, KCNMA1, GDF5, CHST3, PTPRJ, KDM2A, SLC39A8, NMRAL1, TLN2, SPAG17, LTBP1, SLC27A6, BRWD1, TACC3, P3H2, LVRN, ALDH1A2, HLA-DPA1, ASTN2, RALGPS1, IRF2BP1, RFLNA, TNC, SLC44A2, ECRG4, BMP5, MTRFR, NACA2, COL27A1, SMAD3, CRADD, H1-0, HFE, C12orf60, HHIP, WWP2, SNAP47, FOXP2, ERG, RAPH1, MN1, FILIP1, USP8, FTO, GLIS3, LPP, EHBP1L1, IL11, VGLL4, PARD6G, NEFM, WSCD2, TEAD1, FGF18, UBAP2, COL11A1, SMO, TSEN15, SERPINA1, TGFB1, C17orf67, RTP4, LRIG3, CIMAP2, RUNX2, HDAC9, AOC1

Column: main.nxml--Coding_variant_and_fine_map
Genes (7): CHST3, IL11, VGLL4, SMO, HFE, ECRG4, TSEN15

Column: main.nxml--Fine_mapped_gene
Genes (21): IL11, TGFA, WWP2, VGLL4, TNC, FTO, TGFB1, COL11A1, USP8, ERG, MAP2K6, TSKU, RNF144B, FGF18, SMAD3, ALDH1A2, CUX1, ECRG4, LTBP1, GDF5, TEAD1

Column: main.nxml--eQTL_colocalization_Gtex_OA_tissue
Genes (26): TRIOBP, MAP2K6, USP8, HMOX2, PTCH1, FGFR3, ILF3, TACC3, ERG, GDF5, MGP, TSEN15, VGLL4, LTBP3, TGFA, CHST3, IGF1R, SMAD3, TSKU, FBN2, RNF144B, COL2A1, SNAP47, LMX1B, ECRG4, PFKM

Column: main.nxml--Cartilage
Genes (11): CUX1, PIK3R1, TRIOBP, WWP2, WNT10B, TNC, ENHO, FGF18, COL27A1, TNFSF11, TBX4

Column: main.nxml--Human_musculoskeletal_phenotype
Genes (68): KCNJ6, SERPINF1, NOG, NR3C1, CUX1, MTMR2, CHST3, TACC3, RPGRIP1L, MAP2K1, SPTBN4, SMAD3, FTO, PFKM, PTCH1, PIK3R1, FGFR3, BHLHA9, GDF5, MGP, PTHLH, SMARCA4, SNAP47, CHRM2, ERG, CLIC5, LTBP1, TWIST1, FGF18, IARS2, ALDH1A2, SH3PXD2B, CYP19A1, LMX1B, PRKAR1A, TNFSF11, TBX4, VDR, TGFA, SF3B4, WNT1, ILF3, IGF1R, APOE, COL11A1, HCRTR2, COL27A1, ERF, NOS3, MEGF8, TLR4, WWP2, TEAD1, LTBP3, SMO, RUNX2, WNT10B, TGFB1, IDUA, COL2A1, CTSK, FBN2, CREBBP, ENHO, HMOX2, VGLL4, HFE, MYO6

Column: main.nxml--Mouse_neuronal_phenotype
Genes (35): WNT10B, MGP, VDR, NOG, GDF5, COL27A1, COL11A1, LMX1B, TGFB1, CTSK, FGFR3, CHST3, PRKAR1A, IDUA, COL2A1, SMAD3, SF3B4, TBX4, PTHLH, FBN2, CREBBP, ERF, TWIST1, WNT1, TNFSF11, IARS2, MEGF8, SERPINF1, RPGRIP1L, LTBP3, SH3PXD2B, MAP2K1, BHLHA9, SMARCA4, RUNX2

Column: main.nxml--Human_pain_disorder
Genes (49): NOS3, APOE, WNT1, SERPINF1, MYO6, FBN2, FTO, NOG, MTMR2, RPGRIP1L, ECRG4, IGF1R, SPTBN4, ALDH1A2, ERF, CHST3, SMARCA4, COL2A1, SMO, KCNJ6, ENHO, TEAD1, PTHLH, BHLHA9, HMOX2, SH3PXD2B, SF3B4, NR3C1, MEGF8, CHRM2, PIK3R1, CYP19A1, MAP2K1, TWIST1, TNC, LMX1B, IDUA, FGFR3, PRKAR1A, WNT10B, TSKU, VDR, TLR4, HCRTR2, CLIC5, HFE, CTSK, PTCH1, CREBBP

Column: main.nxml--Score
Genes (15): CHRM2, CLIC5, HCRTR2, VDR, MAP2K1, CYP19A1, KCNJ6, TGFB1, APOE, TLR4, NOS3, NR3C1, GDF5, RUNX2, SMAD3

Column: mmc12.xlsx-Table_S12-Unnamed_5
Caption: rare human disease data, phenome-wide analyses, and additional functional genomics data (Tables S11 and **S12**)  Table S12. Additional analyses to glean further insight into the biological role of the high-confidence effector genes in osteoarthritis disease processes, related to Figure 3 and Effector genes and biological pathways: Amassing evidence to identify effector genes
Genes (77): FGF18, NOG, ALDH1A2, TSKU, NR3C1, RPGRIP1L, TNFSF11, COL11A1, VDR, IARS2, ILF3, FGFR3, FBN2, IL11, CTSK, CREBBP, ENHO, LMX1B, HCRTR2, RNF144B, IGF1R, TSEN15, SMAD3, WWP2, VGLL4, SMO, MEGF8, CYP19A1, TACC3, BHLHA9, TNC, SF3B4, MTMR2, COL27A1, TEAD1, TGFA, PTCH1, NOS3, KCNJ6, PIK3R1, SNAP47, ECRG4, SH3PXD2B, TWIST1, SERPINF1, SMARCA4, CHRM2, TBX4, IDUA, TLR4, WNT1, COL2A1, LTBP1, PFKM, PTHLH, HFE, CHST3, APOE, CUX1, RUNX2, GDF5, ERG, TRIOBP, ERF, MAP2K6, MAP2K1, CLIC5, MGP, LTBP3, FTO, MYO6, HMOX2, PRKAR1A, USP8, SPTBN4, WNT10B, TGFB1

Column: mmc2.xlsx-Table_S2-Unnamed_2
Caption: found that 87 out of 96 replicated in the same direction at nominal significance (**Table S2**)  Table S2. Summary statistics in GO meta-analysis for the previously reported osteoarthritis SNVs, related to Genetic architecture: Identification of osteoarthritis risk variants and STAR Methods
Genes (75): LTBP1, BTNL2, LRIG3, USP8, TSKU, MCF2L, GLIS3, RUNX2, ERG, CSK, COLGALT2, LTBP3, NFAT5, AP3B1, TGFA, GLT8D1, PLEC, GSDMC, BMP5, COMP, JPH3, SCUBE1, SBNO1, HLA-DPB1, MAPT, COG5, FTO, DUS4L, WWP2, ZNF345, FGF18, ANXA3, FILIP1, DCDC1, CHADL, SLBP, GDF5, IL11, RFLNA, TP63, SPTBN2, RBM6, HFE, SLC44A2, ASTN2, ITIH1, CRADD, NF1, COL27A1, CHST11, CDC5L, MAP2K6, HLA-DQB1, RAPH1, DOT1L, LMX1B, COL11A1, SLC39A8, ANAPC4, SMAD3, NACA2, TNC, SMO, DPEP1, DYNC1I1, CPSF6, KIF26B, SMG6, SUPT3H, TGFB1, SLC35D4, ALDH1A2, HDAC9, MLXIP, GNL3

Column: mmc10.xlsx-Table_S10-Unnamed_5
Caption: of subchondral bone tissue underneath the intact and degraded cartilage tissue (Tables S9 and **S10**)  Table S10. Identification of putative causal genes through fine-mapping and functional genomics, related to Table 3 and Effector genes and biological pathways: Amassing evidence to identify effector genes
Genes (11): SLC39A8, WSCD2, SERPINA1, HFE, ITIH1, CHST3, IL11, VGLL4, ECRG4, SMO, TSEN15

Column: mmc10.xlsx-Table_S10-Unnamed_6
Genes (42): TGFB1, TEAD1, FGF18, FTO, ASTN2, BMP5, WSCD2, COL11A1, ERG, HDAC9, ALDH1A2, P3H2, GLIS3, PARD6G, WWP2, SLC39A8, ITIH1, TGFA, CRADD, C8orf34, TSKU, LTBP1, LVRN, USP8, SMAD3, MAP2K6, TNC, CUX1, MAML2, POLD3, IL11, FILIP1, ECRG4, VGLL4, GDF5, LPP, CIMAP2, TLN2, SOX5, LRIG3, FOXP2, RNF144B

Column: mmc10.xlsx-Table_S10-Unnamed_12
Genes (327): WNT3A, TP53INP2, CAPN1, UVRAG, TNFSF15, CAP2, PSAP, MTMR2, EPRS1, HFE, NDFIP1, FKRP, SLC39A13, PRDM5, HSBP1L1, ITCH, DIAPH1, CREBBP, NFATC1, DNAJC15, RNASEH2C, RPS19, NHLRC1, LTBP1, COL11A2, PRKAR1A, COL2A1, FTO, SNAP47, MTCH2, POC1A, ADIPOQ, BHLHA9, INSL4, C16orf89, PPP1R13L, GRK2, BRD2, MYZAP, RELB, DNAL4, AKTIP, STXBP1, SST, OBSCN, TRIM17, TWIST1, MYO1C, PVALB, ENHO, ANGPTL2, CREB3L2, RUNX2, TEAD1, SCARB1, ACP2, PFKM, ALDH1A2, SBNO1, RBL2, SART1, WNT1, ST6GAL2, FBXL13, DNM2, FGF18, ARHGAP26, SERPINF1, HDAC7, PPM1M, CHST3, DPH1, GPR152, LTBP4, DMPK, SF3B4, SCYL1, ERCC2, MEGF8, TNNT1, LEMD2, AK1, ASAP1, TNFSF11, KCNMA1, FHL2, TTC28, MN1, GPR4, PRKCD, ADCY9, RPGRIP1L, SOX5, IARS2, NPAS4, PPP1R3A, TNNC1, MGRN1, CDC50A, RCAN2, ALDH3B1, CORO1C, CHRM2, NMNAT2, ACP5, HCAR2, VGF, PRKAG2, IGF1R, DGKE, TMEM184B, BMPR2, FOSL1, ZFYVE28, LAMC1, NCOR2, OCLN, ICOS, DYSF, BRIP1, AARS1, MGP, RPL29, TCTN2, HDAC3, WNT9A, LYPLAL1, GSK3A, B9D2, DSCAM, PTHLH, CACNB3, DNAI1, MCU, HCAR1, LGALS1, JAK2, MAPK14, TLR4, ADNP2, MINDY1, LMX1B, NCOA6, HCRTR2, DROSHA, HIF3A, SMARCA4, EGLN2, NKX3-2, AKAP11, RAF1, TCIRG1, ILF3, RELA, HMOX2, CISD2, COG4, CDK7, LAMC2, SLC4A2, CNN1, TACC3, PLA2G6, PPP5C, TENT5C, ZC3HC1, FGFRL1, CKM, TM7SF2, TEX261, CUX1, SMARCD3, KCNJ6, MIA, TPO, NOS3, NANOS2, RAPH1, BCL6, ABCB8, CLCF1, NOG, MYH7B, PTCH1, CLUH, SLX4, PPT2, CRK, COL12A1, SYNM, NISCH, MARVELD2, COL11A1, CNIH2, DICER1, PCDHGB1, NR3C1, PRDM4, PARVA, HYDIN, MRPS35, GSC, UNC93B1, ILRUN, AP4E1, SPTBN2, SGO1, SLC30A5, RNF169, DEF6, KCNH2, IRX3, ERCC1, CTSK, AQP9, SERPINH1, ACACB, OPA3, SMAD3, TRIM32, LTBP3, TLN2, SPI1, DNAJA3, GDF5, FKBP11, RNF5, IDUA, PPARG, FLNC, DPF2, ELFN2, PLEKHO1, HIC1, ENOX1, ABCA5, AGER, PBX3, SULF1, APOE, ERG, AHSG, DGKI, ADAM10, LEP, TMEM119, FAM20A, DST, PIK3R1, ERF, AAK1, SPRY4, EFEMP2, DNAAF3, PYGM, SOCS2, GCOM1, WNT10B, TMPRSS6, USP47, TGFB1, PPP3CA, CYP19A1, DELE1, FGFR3, INPP5K, MYO6, TP63, HCAR3, BAP1, NSD2, SMAD1, COL27A1, RNF2, C2CD3, QRFPR, RING1, XBP1, SMO, MAP2K1, MYBPC3, COQ8A, PTPRJ, ACTN3, WWP2, BMP5, BMAL1, SYVN1, APH1A, TBX2, FAM117B, KNTC1, CLIC5, TFAP4, TBX15, RAPSN, GDAP2, PDXP, ENG, CDO1, PAK1, PHF20, ATG7, PPARD, RHEB, CDH23, VGLL4, TBX4, SPTBN4, SCUBE3, VDR, ADCY6, PLOD3, PTH, TNNI3, SVOP, PAPPA, KMT2D, EDEM3, TEAD3, SRL, CEP57, DMXL2, TGFA, GIMAP8, FBN2, SH3PXD2B

Column: mmc10.xlsx-Table_S10-Unnamed_13
Genes (59): WNT1, TNFSF11, COL27A1, COG4, VDR, TBX15, NOG, TP63, NKX3-2, SERPINF1, MAP2K1, CREBBP, TCF12, RPGRIP1L, WNT10B, IARS2, COL11A1, VPS33A, DHCR24, SLCO5A1, CENPE, BHLHA9, FGFR3, RUNX2, PTHLH, ERF, VAC14, TBX4, TGFB1, SMAD3, LTBP3, IDUA, CHST3, SLC29A3, GSC, LMX1B, CTSK, FAR1, SF3B4, FBN2, DOCK6, TCIRG1, KCNJ2, PRKAR1A, COL11A2, CCDC8, ACP5, MGP, MEGF8, COL2A1, SMARCA4, SERPINH1, MANBA, SULF1, GDF5, PAM16, SLC39A13, TWIST1, SH3PXD2B

Column: mmc10.xlsx-Table_S10-Unnamed_14
Genes (304): CPLX1, TMPRSS6, BRIP1, RELA, OMP, CDC50A, ADCY9, GRM4, CLIC5, CNIH2, SLC30A10, SOX10, ADAM10, MYZAP, PPP3CA, TCF12, MYO6, LILRA1, ENHO, ASPNAT, NUB1, HFE, PVALB, NR3C1, SYN2, FTO, PRKCD, GRIK5, TLR4, PIGU, PPARD, RIN1, TTC28, CABP4, ELAVL3, TULP1, BRD2, ZNF462, SLC6A1, CORO1C, FKRP, OPA3, OPN1SW, PLOD3, CHST3, SLC12A2, TMEM176B, FOSB, H2BC11, FERD3L, NCOR2, TLX3, ICAM5, ATG9B, LMX1B, SLC1A1, VGF, VDR, PPT2, ATG7, TWIST1, LILRB1, ITPR3, IL34, WNT10B, ALDH1A2, DST, PRRT1, DNAJB12, EPHA5, CARD10, SENP1, ACP2, SLC31A1, FGFR3, MADD, PTPRO, GBX1, SMARCA4, GDPD5, BMPR2, MGRN1, ATP1A3, MMP24, ABCE1, PTN, ADD2, GCOM1, SLC2A8, MAP2K1, IFT38, PIK3R1, UNG, SEMA6A, MTMR2, TENT5C, SH3PXD2B, DGKE, LRSAM1, CREBBP, SPTBN4, CFL1, DNM2, TKT, PDXP, OCLN, HMOX2, ADNP2, RPGRIP1L, WNT3A, ATP2B2, AGPAT1, S1PR2, COQ8A, OLFM2, TFAP4, SPTBN2, EHBP1L1, KCNJ16, SLX4, NFKB1, SH2D3C, ODAD3, PLA2G6, ASIC3, MARVELD2, SERTAD3, VAC14, NPM1, KCNIP1, CDH23, MYO7A, CDK5, ELFN2, RAD9A, TSKU, VAX2, RAB28, SLC6A11, CTSF, C2CD3, PTHLH, PBX3, SST, IDUA, YWHAE, AP2S1, IP6K3, PTCH1, CIC, GPSM3, ERCC2, SF3B4, CRYGN, CHRM2, KCNMA1, PRDM5, AOC1, APH1A, MPST, PRX, SHISA7, HYDIN, EGFL8, NRXN2, ECRG4, RNF111, PSAP, CACNB3, ENG, WNT1, NHLRC1, FBN2, IGF1R, TMEM184B, SPAG17, BBS1, MEGF8, FOXP2, SRR, PLXNC1, MEGF11, SMAD1, KCNJ6, DAXX, RSF1, ADIPOQ, PITPNA, ACER3, LETM1, UCP2, CEP250, ARRB1, SERPINF1, RAPSN, KDM2A, PACSIN1, GRIN2B, RTP1, GNRH1, CSNK1E, PCP4, TNNC1, BHLHA9, DLGAP4, TYK2, PICK1, ABI2, NAPEPLD, BMAL1, TMEM100, GLDN, SYT5, LGALS1, LILRB4, GLT8D1, DMXL2, APOE, GALT, AIP, MANBA, NDFIP1, RNF2, NCOA6, LEP, COL2A1, S1PR5, SYNGAP1, CLCF1, HCRTR2, TRIM32, SMO, KMT2D, FGFRL1, CLPS, CISD2, C8orf34, MEN1, SLC44A2, RHEB, AAK1, KCNE3, PRKAR1A, GNG8, FGF7, LAMC1, EFCAB3, PRKD2, LDLR, AARS1, PAK1, CYP19A1, EPOR, PSMG1, PAFAH1B1, GNL3, RBL2, TRPM7, WARS2, CTSK, DAO, TNC, ATP6V1B1, STXBP1, GAK, STK38L, LHFPL5, CACNA1D, SPI1, GPR4, NOS3, RAVER1, LRFN4, NOG, NMNAT2, DICER1, WHRN, CNTFR, HDC, SCYL1, MAP6, DLG5, TCTN2, DDIT4, TEAD1, B9D2, NRF1, ERF, UBC, RDH13, HIC1, LILRA2, HLA-DOA, AP4E1, DNAI1, DSCAM, WDR81, ARAP3, RBM12, EPS8, LEMD2, TMEM209, NPAS4, NOVA2

Column: mmc10.xlsx-Table_S10-Unnamed_16
Genes (26): AOC1, VDR, MAP2K1, MAPK14, TGFB1, ASTN2, SLC35D2, CHRM2, HCRTR2, CLIC5, RUNX2, GDF5, CARF, CYP19A1, NR3C1, KCNJ6, SERPINA6, PHF20, ARMC12, TIPIN, ICAM1, NOS3, FKBP5, TLR4, APOE, SMAD3

Column: mmc10.xlsx-Table_S10-Unnamed_18
Genes (604): SERPINA1, SMARCD3, DEF6, C17orf67, BMPR2, PTPRO, TENT5C, DNAAF3, SPTBN4, PPP1R13L, GSC, ENG, PRDM4, CUX1, SOX10, BHLHA9, FKBP5, NISCH, TMEM176B, ICA1L, PLEKHO1, SLC4A2, WNT3A, RPGRIP1L, TRIM32, ADAM10, P4HA3, AP2S1, PRDM5, NCF2, ATP1A3, CEP250, SYVN1, BCL6, ZFYVE28, PCYOX1, BRD2, SLC16A7, GRIN2B, H2BC11, CLPS, EFCAB3, VPS33A, ACP2, ASPNAT, ACP5, FGFR3, USP8, TMPRSS6, UBC, ALDH3B1, P3H2, PTHLH, POLD3, PLA2G6, EIF6, AAK1, ARHGAP26, BRIP1, VGF, PC, MARVELD2, PITPNA, AKTIP, MTCH2, USP47, SENP1, CYP19A1, MADD, ST6GAL2, CACNA1D, WHRN, TM7SF2, GLDN, KDM2A, HCAR3, MMAA, LYPLAL1, OCLN, LPP, TRPM7, NOS3, DPH1, NUB1, CHRM2, SMCO3, MIA, LAMC2, PTCH1, ADCY9, AK1, HCRTR2, PRX, AIP, FOSB, TNC, DELE1, RAF1, TYK2, ITPR3, ILRUN, STXBP1, MN1, MXD1, PPM1M, WWP2, DNAJC15, BAP1, COL11A1, SMO, HIC1, HSBP1L1, SLC30A5, PDXP, CORO1C, COMMD10, TWIST1, DKK3, NAPEPLD, RAD9A, LILRA2, INPP5K, FBN2, TKT, PAK1, GDAP2, HCAR1, CENPE, WNT1, DSCAM, PAPPA, CACNB3, NFATC1, FGFRL1, TNFSF15, CARD10, VDR, FBXL13, DST, EPB41L1, CNN1, ASAP1, PPP1R3A, TULP1, HLA-DOA, APH1A, COLGALT2, NMNAT2, ASIC3, PCDHGB1, LRIG3, MAP2K6, SLX4, DMPK, PAM16, DGKE, SYNM, LTBP3, ABI2, PRKD2, FLNC, OLFM2, COL27A1, LRFN4, CIMAP2, TP63, MTMR2, FOSL1, LILRB4, TEX261, TMEM209, WSCD2, CDK5, PAFAH1B1, PFKM, PIK3R1, MANBA, RBM12, C8orf34, ASTN2, CARF, SLC39A13, EFEMP2, QRFPR, CDC50A, CISD2, DYSF, NKX3-2, INSL4, DOCK6, IARS2, SLC1A1, PTPRJ, ENHO, CPLX1, POC1A, CTSK, KCNIP1, DNM2, ZNF462, RPL29, GPR152, NHLRC1, RAB28, RNF212, CDH23, LTBP1, TCP11, CHRDL2, ERCC1, PPP5C, DLGAP4, ARRB1, RNASEH2C, ABCA5, WARS2, CDO1, SCUBE3, AHSG, COL2A1, CHST3, GRM4, ERP27, SMAD3, TWF2, RAPSN, SUPT3H, GNG8, NIBAN2, HYDIN, MYORG, CDK2AP1, OPA3, CSNK1E, HFE, SYN2, SMAD1, SMARCA4, TGFA, CTDP1, MEGF11, SRL, LEMD2, TMEM119, PGM2L1, GNL3, RFLNA, SERPINA6, EGLN2, ZC3HC1, CIC, SART3, ITCH, SOCS2, BMP5, TIPIN, SART1, TACC3, SMG6, RIN1, KLC2, STK38L, MAP2K1, MTRFR, FERD3L, LVRN, RCAN2, RARRES2, COL11A2, GDF5, ISOC1, OBSCN, MYO7A, EDEM3, ZNF367, NSD2, AQP9, IRX3, TBX15, RBL2, LGALS1, LEP, DNAL4, MGRN1, UVRAG, MPHOSPH9, TNFSF11, PCP4, TNNI3, TEAD1, CAP2, RNF2, MAP6, ERCC2, FAM53A, TRIM17, MAPK14, ADCY6, PHF20, MICAL2, GIPR, CFL1, ANGPTL2, BDH2, SGO1, PBX3, SLC29A3, CRK, GRIK5, FGF18, PIGU, DNAJB12, RAVER1, FKBP11, PYGM, RAPGEF3, KCNH2, OMP, CTSF, SPRY4, PVALB, HMOX2, GAK, LILRB1, SLC6A1, FGF7, SH2D3C, PRKAG1, CAPN1, HDC, TBX2, SLCO5A1, CST6, CLUH, NPAS4, PPT2, NR3C1, TLN2, SCARB1, GSK3A, MRPS35, CEP57, DHCR24, SERPINH1, GALR3, EPRS1, NCOR2, KCNMA1, PRRT1, AKAP11, RSF1, SRR, CCDC8, NRF1, BMAL1, SLC6A11, PACSIN1, DLG5, HDAC9, NDFIP1, FAM89B, KCNJ16, XBP1, SLC31A1, SH3PXD2B, CLCF1, TLR4, ALDH1A2, IL11, VPS45, MYO6, ELFN2, HIP1R, PPARD, CREB3L2, TEAD3, CRYGN, SVOP, CABP4, ELAVL3, TNNC1, MPST, CLEC18A, VAX2, SLC39A8, TFAP4, NANOS2, GALT, LILRA1, DAO, ABHD14B, VAC14, VGLL4, IGF1R, DPF2, NOVA2, KNTC1, MCU, FCSK, RNF5, ITPKC, ARMC12, SLC30A10, EPS8, RPA1, IDUA, DMXL2, SF3B4, HDAC7, ICAM5, HLA-DPB1, ABCE1, RING1, FTO, COG4, DNAJA3, EGFL8, KCNE3, ARAP3, FOXP2, CDK7, EPOR, AOC1, WDR3, UCP2, NOG, MYO1C, FHL2, RHEB, CREBBP, ITIH1, KMT2D, SPTBN2, AP4E1, ADD2, CLIC5, SST, TBX4, GIMAP8, PARD6G, ENOX1, UNG, MYZAP, GLIS3, TPO, HHIP, TMEM100, RDH13, ACTN3, RTP1, SLC12A2, LRSAM1, ILF3, LMX1B, PTN, BBS1, MYH7B, RELL2, S1PR2, GLT8D1, SBNO1, HIF3A, CKM, SPAG17, C16orf89, PARVA, PSAP, TP53INP2, APOE, ADIPOQ, SEMA6A, PPP3CA, PPARG, AARS1, ACER3, ATP6V1B1, LTBP4, LDLR, DIAPH1, TCIRG1, TCF12, AGER, GPR4, IL34, LRRC17, ATG7, SPI1, RELB, TMEM129, FILIP1, GCAT, SERPINF1, GNRH1, TRIM36, TRIOBP, GNPDA1, ABCB8, C1orf54, SEMA3G, MEN1, ATG9B, TMEM151A, PRKCD, MMP24, DAXX, OPN1SW, TSKU, RUNX2, COQ8A, NRXN2, ECRG4, PRKAR1A, SHISA7, DOCK5, CNIH2, LHFPL5, PLXNC1, EHD1, PTH, EPHA5, TTC28, ATP2B2, DDIT4, NPM1, FAM180B, TSEN15, FKRP, CRADD, PRKAG2, NFKB1, LAMC1, GBX1, RNF111, SLC44A2, ICOS, TGFB1, SPON2, PICK1, TMEM184B, RNF144B, SYNGAP1, IFT38, DICER1, PSMG1, C2CD3, TCTN2, DNAI1, SCYL1, GCOM1, SERTAD3, MINDY1, ADNP2, MAML2, RNF169, FAM117B, MEGF8, NCOA6, GPSM3, KCNJ6, UQCC1, RPS19, B9D2, COL12A1, DROSHA, SULF1, CNTFR, TIPE3, SYT5, WDR81, ERF, RTN2, GDPD5, LETM1, FAR1, MYBPC3, FAM20A, S1PR5, TLX3, AGPAT1, EHBP1L1, IP6K3, WNT10B, YWHAE, SNAP47, ODAD3, HCAR2, HDAC3, MGP, TNNT1, RAPH1, JAK2, SLC35D2, DGKI, SOX5, SLC2A8, WNT9A, UNC93B1, PLOD3, RELA, KCNJ2, ICAM1, GRK2, ACACB, ERG

Column: mmc7.xlsx-Table_S7-Unnamed_2; mmc7.xlsx-Table_S7-Unnamed_25
Caption: mechanistic insights based on expression quantitative trait locus (eQTL) colocalization and causal inference analysis (**Table S7**)  Table S7. Plasma pQTL Mendelian randomization and colocalization results, related to Effector genes and biological pathways: Identification of putative causal variants and Amassing evidence to identify effector genes and STAR Methods
Genes (6): MGP, ART4, PROC, SPON2, ECM1, HP

Column: mmc9.xlsx-Table_S9-Unnamed_1
Caption: compared gene expression of subchondral bone tissue underneath the intact and degraded cartilage tissue (**Tables S9**)  Table S9. In silico functional genomics lookup for all genes within 1 Mb of the 100 GO SNVs, related to Table 3 and Effector genes and biological pathways: Amassing evidence to identify effector genes
Genes (324): RELA, ACP2, LAMC1, SOCS2, PPP1R3A, TRIM17, SLX4, BMPR2, RPL29, WNT10B, C1orf54, AGER, STC1, ST6GAL2, FTO, CDH23, P4HA3, S1PR2, SCYL1, ZNF367, DNM2, COQ8A, RCAN2, HIP1R, MYO1C, NR3C1, FGFR3, GSC, DMPK, TWF2, OPA3, SULF1, NKX3-2, HDAC9, ACP5, DIAPH1, WWP2, UBAP2, WDR3, DNAJB5, ADAM10, TCIRG1, TMEM119, PROCR, TRIOBP, FBN2, TGFB1, WNT3A, SLC30A5, IGF1R, PPP3CA, CNN1, SERPINF1, TP63, MSI2, DYSF, CST6, DKK3, EHD1, PRKCD, USP47, MINDY1, TFAP4, OCLN, ALDH3B1, ADAM7, IARS2, HHIP, FKBP11, BAP1, ENHO, AP4E1, NISCH, SART3, POC1A, NOS3, TBX15, CKM, SPATA31F1, TGFA, PPARG, SRL, FOSL1, ADAMDEC1, ILRUN, FGF18, CNTFR, CEP57, SAC3D1, APOE, ITCH, BDH2, BMP5, BRD2, QRFPR, DNAJC15, SEMA3G, PCYOX1, SLC4A2, MGP, PRKAR1A, COG4, LAMC2, ASAP1, TRIM36, GIMAP8, ERCC1, TACC3, TIPE3, ADAM28, ABHD14B, CTSK, VDR, COL11A2, CHST3, PTH, SPATA31G1, RPP25L, FAM180B, ALDH1A2, BCL6, SVOP, NCF2, DICER1, ADIPOQ, SIGMAR1, NCOR2, STXBP1, LMX1B, MYO6, MNT, CCL19, COL12A1, DCTN3, TNNT1, CORO1C, FBXL13, CYP19A1, RARRES2, VPS45, CDK7, LEP, DMXL2, SST, EPB41L1, PRDM5, MN1, RUNX2, TEAD3, CUX1, ERG, CD8B2, MRPS35, PTPMT1, MIA, DEF6, PC, RNF169, CREBBP, LEMD2, FAM219A, COL27A1, MICAL2, UBAP1, SYN2, FKBP5, H2BC11, FCSK, SNAP47, GDF5, FHL2, KCTD9, MGRN1, RTN2, DROSHA, CDCA2, TNFSF11, MMAA, GALT, PRDM4, LRRC17, ITPKC, ICA1L, SH3PXD2B, ACACB, MEGF8, FAM117B, XBP1, RPGRIP1L, CDO1, PFKM, DCAF12, NFKB1, RPA1, TP53INP2, OBSCN, ARID3C, FLNC, HFE, PTHLH, PTCH1, ARHGAP26, WNT9A, TWIST1, SOX5, BMAL1, NUDT2, CLCF1, SCUBE3, PBX3, IRX3, SLC16A7, CCL21, RNF212, NHLRC1, ISOC1, TMEM184B, MAPK14, HCAR1, EDEM3, FKRP, PRKAG1, ZFYVE28, MXD1, IL11RA, TM7SF2, TMEM151A, HYDIN, IDUA, B4GAT1, COL11A1, LTBP1, CREB3L2, SLC44A2, SPATA31F3, WNT1, CSF2RB, DST, FOSB, NEFM, SYNM, SMO, ARAP3, GDAP2, NDFIP1, EGLN2, SMAD3, ILF3, RAPGEF3, PIK3R1, SPI1, APH1A, SART1, PARD6G, CISD2, COL2A1, GNPDA1, RELB, C16orf89, SF3B4, LTBP3, MYH7B, CHRDL2, GNRH1, ENOX1, KIF24, EIF6, C8orf34, TNC, RELL2, NOG, JAK2, GIPR, NIBAN2, PAPPA, TLR4, SMAD1, ADCY9, ACTN3, GIMAP5, NMNAT2, ERCC2, TEAD1, PGM2L1, AHSG, NPM1, INPP5K, CLIC5, MTMR2, PPM1M, DPH1, DOCK5, PAK1, SERPINH1, SPMIP6, RNASEH2C, UNC93B1, RAPH1, DGKI, PLEKHO1, PPARD, NANOS2, ATG7, TBX4, IL11, PYGM, ERF, DNAI1, SLC39A13, CCL27, GPR152, TTC28, PPP5C, MYORG, FGFRL1, PCDHGB1, SLCO5A1, AKTIP, CNIH2, PHF20, TEX261, TRIM32, PLA2G6, TMPRSS6

Column: mmc9.xlsx-Table_S9-Unnamed_5
Genes (338): ARAP3, APOE, PAM16, TMEM151A, DMXL2, IL11RA, MYH7B, VDR, C16orf89, SF3B4, KCTD9, LEMD2, SLC39A13, CCL19, PC, DNAJB5, BHLHA9, PRKAG1, AKTIP, TEAD3, DOCK6, CDO1, TM7SF2, INPP5K, PPM1M, TP53INP2, VPS33A, ACACB, NISCH, GNPDA1, COL27A1, TWIST1, RNASEH2C, SMO, ENOX1, NANOS2, PTHLH, NIBAN2, TFAP4, GIPR, CST6, PFKM, CUX1, FGF18, CCDC8, CCL21, TRIM17, DOCK5, PRDM5, SPATA31G1, ALDH1A2, PYGM, ARHGAP26, HFE, DROSHA, SST, MXD1, PTH, OPA3, DCAF12, ABHD14B, UBAP1, RCAN2, PPP1R3A, NEFM, PRKAR1A, SLCO5A1, NHLRC1, KIF24, PAK1, PRKCD, ILF3, TIPE3, NR3C1, TACC3, WNT10B, SLC16A7, ERG, MYORG, LTBP1, SPATA31F1, DEF6, STXBP1, FGFRL1, ALDH3B1, SVOP, ATG7, PBX3, FAM117B, PAPPA, KCNJ2, ENHO, MINDY1, PIK3R1, MTMR2, EGLN2, GSC, NKX3-2, CORO1C, RPL29, LTBP3, MRPS35, TWF2, DNM2, SPMIP6, SEMA3G, SOX5, TGFB1, CREB3L2, ICA1L, IDUA, FCSK, DIAPH1, SAC3D1, SLC30A5, WNT9A, PTPMT1, HCAR1, CDCA2, COG4, TBX15, RAPGEF3, SLX4, COL2A1, DCTN3, DST, ILRUN, ZNF367, APH1A, MN1, OCLN, MANBA, DYSF, FOSL1, FAM180B, FBXL13, TCIRG1, MSI2, LAMC1, ADAM10, JAK2, SPI1, TNC, RARRES2, TMPRSS6, OBSCN, ARID3C, STC1, GNRH1, COL11A1, H2BC11, SART1, DMPK, BMAL1, PLA2G6, ACP5, RPP25L, TNFSF11, P4HA3, SH3PXD2B, AP4E1, NCF2, NUDT2, MAPK14, TMEM184B, EIF6, MEGF8, PLEKHO1, UNC93B1, CREBBP, RELA, XBP1, BRD2, BAP1, S1PR2, DNAJC15, SNAP47, TRIM36, CNN1, ISOC1, SYN2, TRIOBP, SCUBE3, HYDIN, BCL6, VAC14, COL11A2, DICER1, TCF12, RNF212, CLIC5, DGKI, IL11, MNT, CISD2, TLR4, TP63, GDF5, SYNM, SMAD1, FKBP11, CHST3, PHF20, SRL, DPH1, RUNX2, FBN2, SERPINF1, WNT1, PPP3CA, RELL2, SLC29A3, FKRP, SULF1, NMNAT2, PCDHGB1, CENPE, CDH23, USP47, ADAM7, SPATA31F3, TRIM32, HHIP, LAMC2, PTCH1, TEX261, EDEM3, TTC28, HDAC9, SLC4A2, SMARCA4, HIP1R, RAPH1, CTSK, NPM1, QRFPR, DKK3, GPR152, ITCH, FTO, NFKB1, PPARG, FGFR3, C1orf54, DHCR24, EPB41L1, PGM2L1, RTN2, FKBP5, MMAA, SART3, MAP2K1, SCYL1, CNTFR, CYP19A1, FOSB, FAR1, FLNC, RPA1, MGP, PCYOX1, WNT3A, TMEM119, NCOR2, FAM219A, C8orf34, ERCC2, MIA, FHL2, RELB, CEP57, SERPINH1, ADCY9, PPARD, PRDM4, ASAP1, ITPKC, GDAP2, PROCR, CLCF1, SLC44A2, RPGRIP1L, ADIPOQ, GIMAP5, ST6GAL2, ADAM28, LMX1B, WDR3, DNAI1, BMPR2, ZFYVE28, AHSG, VPS45, COQ8A, ERCC1, CCL27, AGER, SIGMAR1, MGRN1, SOCS2, LEP, MYO1C, CHRDL2, COL12A1, NDFIP1, NOG, EHD1, RNF169, CDK7, BDH2, GIMAP8, IGF1R, SMAD3, MICAL2, PARD6G, CSF2RB, UBAP2, NOS3, POC1A, MYO6, PPP5C, TGFA, LRRC17, IARS2, ACTN3, WWP2, TEAD1, BMP5, CKM, TBX4, ACP2, NEFL, ERF, TNNT1, CNIH2, GALT, ADAMDEC1, IRX3
